Paper: PMC9975292 (part 1 of 2)
Source: Rummagene, which extracts columns of genes from supplementary tables. Genes are given as human symbols even where the study used another organism, and not in the table's order.

Column: mmc2.xlsx-Table_S1-Table_S1_CIN_gene_signatures_from_Carter_SL_et_al_Nature_Genetics_2006_Related_to_Figure_1
Caption: predict lethality in PCa,47 in publicly available transcriptomic PCa patient datasets1,2,3 (Figure S1A and **Table S1**)  Table S1. CIN gene signatures, related to Figure 1
Genes (21): RFC4, TPX2, FEN1, KIF20A, ESPL1, FOXM1, RNASEH2A, CDC45, TRIP13, TTK, CCT5, MCM7, H2AZ1, PRC1, MELK, TOP2A, RAD51AP1, MCM2, CCNB2, MAD2L1, PCNA

Column: mmc2.xlsx-Table_S1-Unnamed_1
Caption: predict lethality in PCa,47 in publicly available transcriptomic PCa patient datasets1,2,3 (Figure S1A and **Table S1**)  Table S1. CIN gene signatures, related to Figure 1
Genes (62): ECT2, LSM4, ESPL1, DKC1, KIF20A, CCT5, CDK1, TTK, TGIF2, PBK, FOXM1, OIP5, NUP205, ATAD2, CDCA8, FEN1, MTCH2, PCNA, CCNB2, ZWINT, MCM7, AURKB, HDGF, RRM2, CCNB1, UNG, SRSF2, CMAS, TRIP13, CDC6, PTTG1, MCM10, TOP2A, NCAPH, DHCR7, RRM1, RAD51AP1, MELK, H2AZ1, ELAVL1, H2AX, RFC4, UBE2C, NCAPG2, EZH2, MCM2, NEK2, MAD2L1, CDCA3, KIF4A, ASF1B, CDC45, CTPS1, CEP55, PRC1, TPX2, NDUFAB1, NXT1, ACTL6A, MSH6, RNASEH2A, CDC20

Column: mmc6.xlsx-Table_S5A-Unnamed_2
Caption: of the MASTL promoter to identify binding sites of specific TFs64 (Figure 4A and **Table S5**)  Table S5. (A) PCa patient datasets TF correlation with high FGA meta-analysis. (B) PCa patient datasets TF correlation with high CIN meta-analysis, related to Figures 4 and S4
Genes (1629): ZNF114, CREB3L1, CENPT, SOX15, ZNF107, ZFX, ZNF692, SOX6, ZBTB22, IRX5, CEBPZ, ISL2, ZNF566, HOXA10, ZNF211, MEF2C, THAP6, NFE2, ZNF292, ZMAT4, ETV6, TFCP2, ZNF581, HOXC5, GLIS3, ZNF704, SOX12, SMAD5, ZNF32, PLAGL1, RAX, BHLHE41, ZNF426, ZNF311, ZIC2, ZNF329, HES7, ZNF630, SETDB2, ZNF700, ZNF334, SAFB, ZNF786, NEUROD4, ZNF511, ZNF135, ZNF688, BATF, NR2F6, RORC, TLX1, TEAD1, LHX9, ZNF205, ZNF608, CENPB, SOHLH2, NFATC4, RORB, BHLHA15, ESR2, ZNF287, ZBTB34, ZBTB7B, ZNF10, ZSCAN5A, UNCX, ELK1, ZNF597, SOX8, HOXC11, ZNF875, ZNF805, MGA, ZNF490, ZNF563, BARHL2, CXXC4, SP9, OSR1, ZNF678, FEZF2, ZNF732, THAP12, PRDM10, ZNF324, JRKL, DMRTA1, GATA6, ZNF117, ZNF404, SCAND3, ZNF45, ZSCAN5C, ZNF350, SOX14, RLF, ZNF774, FOXM1, KCMF1, ZNF654, UBP1, ATF1, HOXA13, RARB, HIF3A, ANKZF1, ZNF570, TBX19, GRHL3, ETS1, TFAP4, MTF1, HESX1, EMX1, ZNF544, ZKSCAN2, MBD1, SRCAP, CIC, HOXB4, ZNF469, THAP7, ZNF784, ZBTB1, EHF, L3MBTL1, ZNF880, ALX4, VEZF1, ZNF33B, HLF, ZNF749, SP100, ZNF675, E2F1, ZHX3, TP63, ZNF501, RFX8, ZBED6, ZNF550, SP6, ZNF528, SOX5, SPZ1, PBX4, HOXB13, SOX3, MXD3, ZNF44, ZNF488, MYCN, DPF3, NFIA, ZNF519, ZNF556, ERF, ZNF891, ZNF713, ZNF80, ZNF865, LMX1B, THAP5, IKZF3, GFI1B, FOXD3, TPRX1, MNT, ZNF782, GLIS1, ERG, VSX1, CREB3, ZNF70, BARHL1, ZNF536, ARNT2, ZBTB9, ATF5, ZNF534, SHOX, TET3, FOXD4L6, ZBTB41, THYN1, ZNF385C, ZNF512B, PRDM12, ZNF714, PA2G4, DNMT1, ZNF92, PAX2, TGIF2, LHX8, PRRX1, POU2F1, SETBP1, ZNF804A, TCF20, ZNF443, ZFP92, RXRA, FOXP2, ZBTB47, ZNF224, STAT2, RBPJ, HOXD11, LBX2, GSC2, ZNF221, ZNF615, HES5, REL, ZNF705B, POU5F1B, SPDEF, TFDP1, EMX2, NFKB1, ZNF75D, VAX1, DRGX, ZNF799, OVOL3, ZNF84, TBX18, TCF21, ZXDC, FOSL1, HAND2, EN1, KMT2B, HOXD12, SAFB2, NR4A3, HOXA11, FOXK2, ZNF683, ZNF362, GLYR1, ASCL1, HOXD9, ZNF358, PRRX2, ZNF367, KLF4, ZNF397, SALL4, HINFP, IKZF1, ZNF551, SKIL, ZFP57, TIGD2, ZNF708, ZNF134, PITX3, TFDP3, HOXA4, HOXB5, MYF5, ZHX1, TCF12, LHX3, ZNF879, GLIS2, BNC1, NEUROG3, NR2E1, DBX1, ZNF485, BHLHA9, E2F4, ZNF775, ZNF785, TBR1, OTX2, IRX3, ZIC1, STAT6, OTX1, ZNF101, DPRX, HMGN3, FOXO1, IKZF2, ALX3, ISL1, ASCL5, ZBTB8A, HOXB1, CEBPA, ZNF454, FOXJ3, KLF2, KLF8, PLAGL2, WIZ, PBX1, ZNF98, ZNF398, ZNF600, TERB1, ZFPM1, ZBTB37, ZNF467, ZSCAN32, ZSCAN16, ZNF644, TTF1, MEF2A, ZNF415, ZNF614, CREBZF, TCF7L1, RUNX3, ZNF793, NACC2, ZNF813, TET1, ZNF679, EEA1, ZIK1, ZNF438, ZNF687, MYRFL, ZNF366, ZNF236, GBX2, IRF2, PAX1, ARID5A, HAND1, ZNF836, CEBPE, ETV5, NCOA2, ZNF304, MAX, SIX5, NR1D2, JAZF1, NR1H4, ZIC5, ZNF790, ZSCAN23, ATF6B, EGR3, ZNF705G, ETS2, NR2F2, ZBTB42, MAFF, ZNF408, DDIT3, ZNF219, ZNF730, ZSCAN31, OLIG3, IRF5, ZNF493, HMGA2, FAM170A, MYRF, HOXA5, ZNF613, PBX3, SREBF1, HSF1, ZNF208, FOXI1, ZNF709, IKZF4, ZNF451, DMRT2, ZNF558, ZNF778, GBX1, POGK, HEY1, ZNF83, YBX3, PITX1, USF2, HOXC6, GATA1, FOXD4, ISX, PLAG1, IRX1, POU2F2, PHOX2B, SP140, MTERF3, ZNF226, CPXCR1, ZXDA, NFXL1, BATF3, ZNF761, NFX1, ZNF771, ZNF664, NR3C2, ZNF655, ZNF93, EBF2, ZNF783, HIVEP1, CEBPD, ZBTB12, NPAS2, ZNF337, SOHLH1, NR1D1, ZNF765, ZBED3, BHLHE40, NKX2-6, ZNF585B, ZNF24, TGIF2LX, NKRF, ZNF653, FOXF1, SETDB1, PIN1, ETV3L, ZNF780A, ZNF772, SMAD3, ZNF625, FOXJ1, ZNF618, ZNF668, POU5F1, ZBTB7A, ZIC3, ZNF396, ZFP14, LIN28B, HSFX1, ZNF555, AKAP8L, ATOH1, AKNA, GTF2IRD2B, ATF3, MEOX2, ELF2, FOXD4L4, SKOR2, ZNF492, GATAD2B, SEBOX, VAX2, FOXE1, CDX4, MECOM, FEV, ZBTB20, ZNF628, L3MBTL3, NRF1, TAL1, ZNF561, ZNF707, NOBOX, SIM2, NKX1-2, ZNF821, PRDM5, TRERF1, KDM5B, TBPL2, ZFP62, FOXN2, EBF3, ZNF878, ZNF81, ZNF681, NR2C1, ELF1, KLF13, CAMTA2, ZNF649, HSFY1, ZNF280C, ZNF250, ZBTB26, SP2, ZNF343, E2F8, GTF2IRD1, THAP11, DLX3, MXD4, FOXN3, IRF4, SIX2, HOMEZ, SP8, TBP, ZNF232, MZF1, ZFP42, NOTO, ZFP3, ZNF324B, FOXR2, ZNF326, PGR, PAX5, NFIB, STAT5A, GRHL1, ZNF484, JUN, ZNF71, ESRRA, RFX6, NFATC1, ZNF524, ZNF449, CBLL2, BCL6, ZKSCAN7, MBD2, ZBTB16, MYPOP, ZFP41, FERD3L, MKX, ZNF814, MITF, FOXA3, LCOR, ZNF316, NR6A1, CLOCK, ZNF273, ZBTB39, TLX2, IRX6, HES2, YBX1, ZKSCAN1, NEUROD2, ZNF706, ZNF512, ZNF77, HDX, CREB3L3, NR2F1, ZNF35, FOXO6, LTF, TGIF1, NKX6-3, WT1, ZNF331, PRR12, TIGD4, ARID5B, ZNF671, HES4, ZNF578, HNF1A, DNTTIP1, ZNF665, ZNF154, ZNF217, PAX3, ZBTB18, ZNF808, ZNF468, SMAD9, ZNF573, DLX4, ZNF565, SALL3, NEUROG2, EBF1, ZBTB10, PRDM16, ZNF281, MLXIP, TRAFD1, DRAP1, ZNF124, JDP2, EPAS1, HES1, MSX2, STAT1, ZNF587B, SCRT2, LHX4, HOXB3, ZFP2, ASCL3, ZFHX3, GATA2, ZBTB17, PRDM14, ZBTB38, HBP1, MBD4, PRDM1, ZNF629, THAP1, SCML4, TFAP2D, MSX1, ZNF428, HOXC8, FOSB, HNF4A, ZNF155, MAZ, SOX7, MYOD1, FOXL2, DLX2, ZNF253, ZBED4, HOXC12, CBX2, ZNF18, STAT4, GATAD2A, PAX8, ZKSCAN5, HEYL, OLIG1, ZNF792, STAT5B, TEAD3, BHLHE22, OSR2, RHOXF1, ZNF680, ZNF319, MSC, XBP1, POU6F2, KDM2A, IRF9, TBX5, ZNF276, HNF1B, ZNF414, ZNF3, ZNF562, ZNF354C, CHAMP1, ZNF461, NFIC, ZNF780B, LHX1, GTF3A, ZNF526, POU2F3, ZSCAN4, MBNL2, RHOXF2, PCGF2, ATOH7, IRF7, ZNF764, ZNF441, ZNF20, ZNF669, DMRTA2, BMAL1, ZNF517, ZBTB24, ZFTA, MESP2, TCF4, GCM2, AHRR, ZNF76, BPTF, ZNF69, KLF11, RELB, SOX17, ZNF525, DMTF1, FOXL1, DACH1, ZNF559, ZNF609, SNAI3, RBPJL, GTF2IRD2, ZNF540, PKNOX1, PHF19, ZNF487, POU2AF1, ZNF143, POU4F2, L3MBTL4, RBAK, HIF1A, THAP3, ZBTB14, PPARA, ZNF227, ZNF335, CUX1, NR1H3, ZNF549, ZNF296, TBX20, NAIF1, ZNF605, ZNF787, FBXL19, OLIG2, CSRNP3, CENPX, ZNF777, ZBTB40, CUX2, GLI2, TET2, DACH2, ZNF444, TSC22D1, CC2D1A, CSRNP1, DUX4, PLSCR1, BATF2, SNAPC5, RORA, ZNF354B, ZIC4, NKX3-2, EVX2, FOXD1, ZNF621, TBX2, HIVEP2, HEY2, ZNF420, ZNF280A, ZNF586, ATF2, ZNF541, CGGBP1, ZNF222, ZNF705D, AEBP1, HOXB7, MYF6, CTCFL, ONECUT2, ZNF552, MYSM1, ZNF268, PATZ1, BHLHE23, KLF6, ZNF750, ZBTB3, DZIP1, SRF, HMX1, ATF4, TCF15, ZNF514, TSHZ1, ZNF611, ZSCAN18, HIVEP3, ZNF845, RFX2, HOXB9, ZNF382, ZNF182, FOXN4, DR1, CPEB1, RUNX1, NANOGNB, MESP1, ZNF576, INSM1, ZFP1, ZNF233, FOXP4, MSGN1, HOXC9, ZNF473, ZNF462, ZNF229, CXXC1, ZNF141, HMX2, ZEB2, ESRRB, E4F1, ELK4, ZBTB6, CEBPG, TFAP2E, ZNF674, SPIC, LEF1, NFE2L3, ARID3A, ZNF99, ZNF2, POU4F1, SRY, ZNF234, NFYA, ZNF416, LHX2, KLF5, ZNF345, ZNF160, ZNF202, ANHX, MSANTD3, TFCP2L1, ZNF433, TCFL5, ZNF691, TWIST2, ZNF860, FOS, ZNF460, ZNF251, SIX4, ZNF585A, ZNF800, ZNF346, ETV1, TIGD1, IRF1, ZNF341, ZFP90, ZNF684, MYBL1, ZNF146, NFIL3, ZNF121, RFX7, ZNF841, NKX2-5, MEIS3, MYT1, FOXC2, PAX7, FOXO3, ZNF446, CDX2, ZNF391, ETV2, ZSCAN9, HES3, MLXIPL, ZNF804B, PBX2, ZNF436, ZNF575, SP110, ZNF497, ZNF583, HSF5, ZSCAN2, BSX, ZMAT1, ZNF302, DMRT1, RFX1, TCF23, SIX3, ZNF627, XPA, ZNF773, NFKB2, HOXA1, ZNF280B, ZNF747, ZNF275, CXXC5, GLI3, NKX2-2, ZFP28, PDX1, ZBTB11, HOXA7, ETV7, ZNF646, ZNF728, BRF2, ZNF133, ZNF347, KLF9, MTF2, SOX2, CREB3L4, ZNF41, ZNF365, ZNF394, ZNF594, PRDM13, ZNF829, ZNF830, AR, IRF3, ZNF716, IRX4, ARHGAP35, ZNF213, ZNF503, ZBTB4, ZNF430, NFATC3, MXI1, LEUTX, GSX2, PROX2, ZNF474, ZSCAN10, ZNF263, ZNF682, ZNF440, ZNF626, ZNF90, ZNF587, ATF7, RXRB, NR4A1, HOXD3, ZNF532, ZNF768, POU1F1, E2F7, ZNF577, SOX21, SKI, HOXD4, ZFHX2, ZNF79, ZBTB25, RREB1, ZNF513, ZNF181, ZNF439, KAT7, REXO4, USF1, ZBTB44, ZNF385B, ZNF560, TSHZ2, HOXA3, NR2E3, SKOR1, ZNF729, ZBED11, ZFHX4, PITX2, ZNF34, KLF7, ATF6, PHF1, ASCL2, DMRTB1, NR0B1, ZNF30, ZNF518A, IRF6, NKX6-1, ZNF766, ZNF318, MYC, NFAT5, ELK3, PURG, JUNB, ZNF676, SLC2A4RG, NKX3-1, HMG20B, ZNF112, ZNF639, YY1, TFE3, SOX10, RARA, ZNF527, TCF7, SMAD4, SP3, NPAS3, ZNF85, ZNF432, MSANTD1, GSX1, VDR, ZNF14, ZNF169, NCOA3, NPAS4, ZNF407, ZFP69, SMYD3, GPBP1, E2F5, CREBL2, STAT3, POU3F4, ZNF66, ZBTB49, ZNF831, ZNF727, CCDC17, FOXP1, ZNF548, TFAP2C, SPEN, ZNF225, ZNF235, ARX, CDC5L, CRX, GATA4, SHOX2, ZNF43, ZNF599, USF3, ZNF763, RBCK1, SOX1, MEIS2, ZNF853, MTERF4, LIN54, ZNF385D, ZNF641, ZNF724, ZNF266, KLF10, ZNF257, EOMES, TFAP2B, ZC3H8, ZNF417, GATA5, SP4, ZNF547, ZKSCAN3, HMBOX1, PHF20, ZNF827, INSM2, GRHL2, BARX2, IKZF5, DUX3, NFATC2, HOXC4, ZNF471, PKNOX2, ZZZ3, ZNF543, HOXD8, ZNF623, ZNF300, ZNF239, ZGLP1, ZNF157, NHLH2, TBX22, SOX4, ZNF286A, NANOG, REPIN1, ZNF502, PRDM6, ZNF677, ZNF689, NR1I3, BMAL2, RARG, ZNF596, NFIX, VENTX, ZNF589, ZNF180, ZBTB46, FOXO4, EGR2, CEBPB, AHDC1, ZFY, RAX2, ZNF660, LMX1A, ZNF667, POU4F3, ZNF672, GFI1, FOXC1, ZNF74, TBX4, ZNF25, OTP, ZNF285, ZNF835, ZNF260, TBX15, ZNF23, GLI4, PRMT3, NKX2-4, GATA3, SOX13, HES6, ZNF852, MECP2, TLX3, ZNF57, ELF3, ZNF223, ZNF823, MEF2D, YY2, BCL6B, HNF4G, MNX1, ZNF507, ZNF7, ZSCAN26, HSF4, PHOX2A, ZNF445, FEZF1, ZNF696, ATOH8, ZNF230, HOXC13, TP73, FOXQ1, ZBTB8B, HOXD1, BACH1, ZNF770, SCMH1, ZBTB43, NCOA1, TAL2, TBX10, FOXD2, TBX21, ZNF791, ZNF746, SCX, NFE2L2, ZNF510, ZNF142, ZBED1, ZNF248, TBPL1, TP53, PPARG, ZNF546, HOXB6, ZNF200, ZSCAN29, ZNF423, ZNF718, THAP4, ZBED5, ZNF721, GMEB1, CREM, MTERF1, NRL, MYB, DLX5, ZNF317, PURB, FOXF2, BORCS8-MEF2B, PRDM9, MAFA, KCNIP3, SNAI1, ZNF429, ASCL4, NKX2-8, ZNF395, BARX1, ZFP64, ZNF212, RFX4, ZNF214, SOX18, PRDM4, PAX9, PURA, NEUROD6, PPARD, TIGD7, HHEX, ZSCAN12, ZNF564, DOT1L, HOXA2, CENPS, TCF24, ZNF189, ZNF843, ZNF557, ZNF28, ZBTB48, FLI1, TOPORS, ZNF568, ZNF284, GMEB2, HMX3, TFEB, POU5F2, ZNF283, LBX1, ZNF17, ZNF740, ZNF703, ZNF521, FLYWCH1, MAFG, ZBTB21, ADNP, MYCL, ZNF177, ZNF280D, ONECUT3, FOXA2, SNAPC2, TEAD4, HOXB2, ZNF491, FOXA1, ZNF735, NR5A2, SALL2, NFYC, NPAS1, ZNF619, ESRRG, ZNF197, HOXD13, ZNF598, ZNF480, JRK, ZNF530, SP140L, KLF14, SNAPC4, ZBTB32, ZNF574, KMT2A, E2F2, ZNF737, REST, ZNF425, YBX2, GCM1, ZNF710, HOXC10, CASZ1, ZNF606, ZNF322, TBXT, ZSCAN21, NKX1-1, EBF4, NANOGP8, ZFP37, ARGFX, BAZ2B, NME2, FOSL2, PAX6, ZNF354A, ZNF256, HIC1, KLF12, ZNF410, ZNF91, ELF4, E2F3, ZNF140, ZNF500, CARF, GABPA, ZNF419, ZNF697, THRB, ARID3C, ZNF138, E2F6, ZNF479, FOXS1, ZNF431, VSX2, LIN28A, SIX6, ZFP30, TEF, TMF1, ZNF385A, ZNF277, MAF, SGSM2, SALL1, ZNF100, ZBTB5, SOX9, ZNF571, RFX5, ZNF883, POU3F3, FOXJ2, ZBTB7C, CSRNP2, ZNF592, POU3F1, ZNF195, DMRTC2, RBSN, ZBTB33, FOXI2, ZNF844, GPBP1L1, ZBTB2, TIGD5, ZNF48, KLF3, HSFY2, EVX1, BNC2, ZXDB, ZSCAN22, ZNF717, ZSCAN25, ZNF701, NR1H2, ZNF136, HSFX2, ZNF12, GTF2B, HMG20A, IRX2, ZKSCAN8, HMGA1, ZBED2, PRDM8, ZNF670, ZFAT, KIN, ZNF776, SIM1, SIX1, ELF5, DMBX1, ZGPAT, KLF17, MYT1L, ZNF496, ZNF595, AHR, HOXD10, NKX2-3, KLF1, FOXB1, NR5A1, FOXD4L1, RFX3, SREBF2, ZNF33A, DEAF1, FOXD4L3, ZNF648, LYL1, ZNF610, RHOXF2B, MTERF2, ZNF418, TERF1, SP5, POU3F2, HIC2, FOXH1, SCRT1, TCF3, CTCF, ZNF320, ZNF37A, RUNX2, OVOL2, ZNF579, DLX1, MEOX1, ZNF175, FOXI3, DBP, CAMTA1, CREB1, EN2, LHX6, SMAD1, DPF1, MBD3, FOXE3, TBX3, MEIS1, ZBTB45, TERF2, ZNF736, TRPS1, ALX1, ZNF695, BACH2, KLF15, MAFK, CREB5, FOXR1, MEF2B, ZNF470, NHLH1, FOXK1, PHF21A, PRDM15, AIRE, NR3C1, SPI1, SP1, ZKSCAN4, TFAP2A, SNAI2, ZNF19, KDM2B, ZNF529, NKX6-2, GLI1, MSANTD4, ZNF518B, ETV3, ZNF165, CHCHD3, ZNF711, ZNF8, ARID2, CREB3L2, PRDM2, ZNF486, ZNF516, ZNF572, PTF1A, MYBL2, MAFB, MXD1, ADNP2, JUND, ZNF789, MLX, ZNF506, ZFP91, NEUROD1, ZIM3, CDX1, ZUP1, ZNF580, EGR4, FIZ1, HELT, NR1I2, RAG1, TSHZ3, ZNF483, SP7, ZNF850, ZNF184, AHCTF1, TIGD6, SOX30, FOXB2, ZNF383, FOXG1, ZNF148, ZNF22, HOXB8, HLX, PAX4, NFE2L1, ZNF333, POU6F1, SATB1, ZBTB35, TBX6, PROP1, TGIF2LY, ZFP82, ZNF607, ST18, ZNF662, ZNF816, ETV4, ZSCAN30, IRF8, MIXL1, AEBP2, HSF2, SATB2, ARNT, NR4A2, SPIB, SON, RELA, ARID3B, GSC, FOXD4L5, TBX1, FOXN1, ZNF888, ZNF254, HOXA6, ZNF584, ZNF569, FOXP3, TIGD3, ZNF705A, ZNF215, PEG3, ZNF384, THAP8, ZSCAN1, ZFP69B, ZNF132, EGR1, ZHX2, AKAP8, KLF16, MYOG, ZNF16, ONECUT1, ZNF207, DMRT3, ZNF274, TCF7L2, MYNN, OVOL1, ZNF442, BCL11A, DUX1, BBX, ZEB1, TWIST1, ZIM2, ZNF616, ZNF267, LCORL, NEUROG1, NR2C2, GZF1, TFEC, BAZ2A, ZNF264, MBD6, ZFPM2, RXRG, ZNF652, ZNF620, ZNF582, ZNF567, PCGF6, THAP9, ZNF174, THRA, ZNF26, ZNF282, GLMP, ZSCAN20, TFDP2, GTF2I, CCDC169-SOHLH2, NKX2-1, THAP2, ZNF846, ASH1L, ZSCAN5B, ZNF837, DLX6, PROX1, TEAD2, LHX5, ESX1, ATMIN, NFYB, BCL11B, ZNF726, DBX2, ZNF75A, ZNF658, FIGLA, ZNF624, CENPA, DUXA, SOX11, HOXA9, PREB, ESR1, THAP10, ZNF699, ZNF554

Column: mmc6.xlsx-Table_S5B-Unnamed_2
Genes (1627): ZNF678, ZNF695, TBX5, ZNF395, MTERF3, TIGD1, ATF6B, ZNF775, TFAP2B, ARID2, ZIM2, DACH2, ATF3, EVX1, HMG20A, SETBP1, CPXCR1, BNC1, ZNF599, GSX1, NME2, PPARA, HMG20B, ESR1, THAP2, ZBED11, NEUROD1, ZNF470, PEG3, ZNF527, VSX2, TBX10, HEY2, PLAGL1, HSF1, ZNF580, GTF3A, CUX2, ZNF816, TGIF1, ZNF680, ZNF232, FOXD4L6, ZNF658, ZNF730, ZBTB1, POU6F2, CREBZF, ZNF627, IRX1, ZBTB42, ZNF460, ZNF799, TFAP2D, AKAP8, ZNF487, PGR, AKAP8L, TFAP2A, NKX2-5, SOX5, TBXT, SOX6, ZNF157, THYN1, ZNF681, PRDM1, ZNF609, FOXC2, ST18, ZNF333, MTERF1, ZNF827, MYPOP, ZFP28, NFIX, ZNF589, XPA, ZNF433, HAND2, FOXO6, CBLL2, ZNF155, ZNF146, ZNF98, FEZF1, EGR4, ZNF485, ZNF526, ZNF514, TEAD4, NR1D1, KDM5B, TBX6, LMX1B, ELF5, ZNF724, PDX1, NR2C2, OTP, INSM1, SREBF2, SNAI1, E2F2, ZNF517, PAX6, NEUROD6, HES7, DACH1, ZNF384, SETDB1, NFATC4, ZXDA, ZNF420, ZNF510, ELF1, LBX1, SP1, LBX2, ZNF160, ESRRB, NKX2-4, MSANTD3, ZNF469, ZNF878, ASCL4, KLF1, ETV4, HOXA1, ELF3, ZNF292, MAX, NKX2-3, PATZ1, NKX3-1, ZNF169, ZNF350, EVX2, ZSCAN5A, CREB3L3, SP110, NKX6-2, ZNF92, ZFHX3, ZNF444, ZNF19, ZNF879, ZNF439, ZNF549, PLSCR1, SMAD3, BATF, GLI1, ZNF641, THRB, ZNF649, ZNF521, ZNF586, ZNF621, HOXB7, KMT2A, ZNF326, ZBTB37, ZBTB5, ZNF558, NR2C1, ZNF225, ZNF550, ZNF287, TCFL5, CARF, REL, ZNF84, IRF9, LIN28A, ZNF250, TGIF2LY, HOXC8, TBX4, SP140, ZNF792, DLX4, CREB1, BBX, ZNF600, KLF5, PRMT3, ZNF564, ZNF548, POU4F3, CREB3L1, NR3C2, PRDM12, ZNF669, PRDM15, GCM2, HHEX, BHLHE22, ZNF366, TMF1, ZNF506, ZC3H8, ZNF233, DLX5, PHF19, TERF2, PAX9, ZNF114, FOXQ1, ZNF329, SIX3, ZNF107, ZNF804A, MEF2A, ZNF513, EBF2, CAMTA2, ISX, HINFP, KLF6, ZNF875, ZBTB24, ZNF316, ZNF786, TP63, ZNF280C, ANKZF1, L3MBTL3, LMX1A, ZNF747, PRDM2, PRDM8, ZNF726, ZNF219, FOXR2, HOXD8, SCMH1, ZNF30, ZNF770, ZNF780A, EPAS1, TIGD3, MSANTD4, ZNF705A, ZBTB40, UBP1, ZNF684, ETV5, SPI1, DLX3, FOXB2, MEOX2, USF3, ZNF503, ZNF483, ZFP2, ZNF275, TBX19, RUNX1, KLF7, ZNF189, NFYB, ADNP2, THAP5, ZNF41, ZNF382, NKX1-1, ZNF446, SCRT1, ZFHX2, FOXE3, SHOX2, ZBTB49, THAP6, TCF21, INSM2, ZNF706, JUN, TSHZ3, ZNF804B, NHLH2, TP73, ZBTB7C, ZBTB39, LIN28B, SIM1, ZNF672, HOXB5, REST, ZNF704, ZNF425, ZNF227, ZNF14, RARG, ZKSCAN5, NEUROG2, ZNF629, MSX2, PBX3, TCF3, ZNF546, CEBPG, ZNF205, SAFB2, RAX, TFDP1, HOXB3, NKX1-2, RXRB, ZNF28, ZNF644, MTERF4, ZNF714, HMGA1, LEUTX, SNAPC5, JRK, MAFK, ZNF490, CDX4, SOX18, SREBF1, SMYD3, PPARG, ZNF836, CEBPE, ZNF565, E2F5, ZNF691, CAMTA1, FOXP3, ZNF57, SP5, FOXA2, DMRT2, ZFP42, RLF, KLF14, DLX6, HSFY1, SRCAP, IRX4, ZFP57, ZNF697, FLYWCH1, RFX2, ZNF398, FOXM1, TCF7L2, FOXG1, NKX6-3, ZIC4, FOXD1, MYOG, MKX, TET3, DMRT1, KLF8, USF2, RARB, CREM, ZSCAN29, ASCL2, ONECUT3, TFEB, ZNF358, ZNF787, L3MBTL4, ZNF468, ZNF579, ZNF551, ZNF18, FOXD4L3, HNF4G, ZBTB8A, ZNF573, SNAPC2, ZNF334, ALX3, ZSCAN5B, ZNF428, ZBTB18, POGK, FOXD4L5, ZNF33A, NFKB1, FOXS1, SIX1, NR2F2, ZNF229, TEAD2, TFCP2, PHOX2A, GMEB1, SP7, PRDM14, HIVEP3, ZNF182, TERB1, ZGLP1, ZNF362, ZNF831, STAT3, ZNF462, AHRR, TFCP2L1, LCOR, ZNF501, MYF5, NCOA3, ZFP3, ZNF44, MYRF, ZNF865, GLI2, ZBTB32, MXD4, IKZF5, HES1, HIVEP1, AIRE, USF1, NR3C1, HMBOX1, LHX2, MTF2, ZNF569, NFE2, ZNF572, ZNF560, ZBED4, TOPORS, ZNF302, MESP2, HNF4A, ZNF512, RBCK1, RBPJ, ARHGAP35, ZNF563, NANOGNB, PRRX1, WT1, PURA, TGIF2LX, ZNF891, RFX3, DZIP1, SHOX, HESX1, RFX6, HOXC13, ZNF354A, FIZ1, HOXC10, MEIS1, ZNF77, JRKL, ZNF843, FIGLA, ZNF81, ZEB2, ZNF607, NFYC, HOXA7, ZNF16, ZNF346, ZNF677, DLX2, PCGF6, TLX1, CPEB1, ZMAT1, ZNF184, ZNF696, HES3, PBX2, RFX7, ARNT, CCDC17, PRDM4, CEBPA, ZNF783, TBX18, DPF3, ZNF479, ZNF547, ZNF556, ZNF626, FOXA1, SLC2A4RG, ZNF318, GFI1B, ZNF813, ZNF534, CC2D1A, LHX5, ZFP30, ZNF283, NFE2L1, DBX2, TEAD1, SALL2, ZNF529, ZXDB, ZNF721, ZNF578, RORB, ZNF32, CDX2, ZNF354C, ZNF662, ZNF467, ZSCAN1, STAT4, ZNF461, BRF2, PAX1, POU2F3, SOX2, ZBED1, OSR2, FOXP4, FOXF1, ZNF202, STAT5A, KAT7, GMEB2, ZFHX4, ZSCAN30, BACH1, ZNF800, TCF15, ZNF519, FOXD3, HIC1, ZFP69B, ZNF177, ZNF12, ZNF33B, MAFB, RBAK, IKZF4, ZNF276, ZKSCAN2, TBX1, ZNF391, ZNF254, PROX1, OVOL2, SMAD1, ZNF689, IRF2, ZNF429, GLIS3, TEAD3, PBX4, FOXF2, NR5A2, ZNF383, ARGFX, ZNF768, GSC2, GBX2, NFAT5, DDIT3, ZNF525, DUX3, ETV6, VENTX, ZSCAN10, ZNF746, KMT2B, NKX2-6, SALL3, ZNF91, XBP1, MTF1, MXD1, ZNF598, FOXL2, ZNF611, NANOGP8, MITF, ZNF883, ZNF713, ZNF541, ZNF274, ZNF423, ZNF451, ZNF222, MYRFL, NFIB, NAIF1, MEIS3, ZNF124, TFDP3, PRDM9, ZNF304, ERG, NFXL1, MYOD1, ZNF286A, NOTO, OTX1, HNF1B, LEF1, FOXL1, ESX1, SPZ1, ZNF8, POU5F2, BAZ2A, MGA, ZNF385D, ETV3, ZEB1, ZFP91, ETV3L, CLOCK, ZNF71, ZIC5, ZNF613, EGR2, CGGBP1, OSR1, ZNF282, DPRX, ZNF776, ZNF212, ZNF630, ZSCAN2, NR5A1, ZNF3, TCF7, ZSCAN18, NANOG, SP2, KIN, ARID5A, ADNP, SON, ETV1, HOXD9, IKZF3, SIM2, ZNF10, ZNF343, PHOX2B, MYT1L, ZKSCAN1, GPBP1, LHX3, MEIS2, NPAS3, ZNF181, MSC, ZNF562, ZSCAN31, AEBP2, STAT1, HOXA4, ZNF664, EMX1, DMBX1, ZNF284, GCM1, ZNF76, ZNF761, ZNF850, RXRG, ZNF750, ZNF524, RBPJL, SOX7, FOXO1, SP4, MEF2D, RELB, MEOX1, DOT1L, EEA1, ZNF335, ZNF771, RREB1, BNC2, ZNF623, ZNF737, FEZF2, LHX9, ZNF445, SIX2, FOXK2, ZNF99, POU1F1, SCML4, NPAS1, CEBPB, TBPL1, TWIST1, STAT6, GATA4, TPRX1, ZNF570, ZNF511, LHX4, DPF1, ZBTB41, TFAP2C, GTF2IRD1, JDP2, PITX1, KCNIP3, ZNF585B, ZNF616, FOXI1, ZBTB46, ZNF574, ZNF705D, ZNF449, DMRT3, NPAS4, TBX2, STAT5B, HOXA9, GATAD2B, ZNF620, ZNF436, CEBPZ, GSC, NKX6-1, TCF4, ZNF683, ZNF142, AR, ALX1, MYC, KDM2B, TBR1, SOX11, HOXB13, SOX9, ZNF281, KLF10, ZFP64, AKNA, PITX3, TBX20, PKNOX1, PURG, ZNF652, HOMEZ, TAL2, ZBED6, IRF4, FOXA3, ZBTB10, BATF3, GATA1, TRPS1, ZNF552, NEUROD4, HEYL, LTF, ZNF705B, ZNF35, ZNF432, ZNF507, VSX1, SETDB2, ZNF141, FOXN3, ZNF653, ZSCAN16, DRGX, ZNF180, MYCN, EOMES, AHR, ZNF136, MEF2B, TCF20, YBX1, GRHL1, ESRRG, GRHL3, SNAI2, LHX6, IKZF1, HSFX1, ZNF256, THAP4, SOX30, HOXB6, ZNF823, ONECUT2, THAP8, ZNF418, ZNF442, ZNF766, HOXD13, TSC22D1, ZNF648, HOXB1, ZFP1, POU4F1, ZNF2, OLIG2, ZNF717, HES2, ZNF667, SEBOX, HOXA2, ETV2, ZNF805, ZNF764, ZNF584, ZNF544, ZBTB12, IRF1, GPBP1L1, ZNF846, PROP1, MAF, TRERF1, ZNF581, OLIG3, ZNF777, NFX1, NR1D2, ATMIN, MXI1, LHX8, POU3F2, GLIS1, HOXB2, ZNF408, REXO4, NR1H3, NKX3-2, ZNF24, BATF2, EGR3, FOSB, MIXL1, SP140L, ZNF140, PRDM5, ZNF587, CENPT, ZNF66, SPIB, ZNF226, POU3F3, SOX17, GTF2B, ZNF736, ZNF410, ZNF701, ZNF559, HIVEP2, SNAPC4, ZBTB9, ZNF606, YY2, MBD6, ZNF568, IRX5, ZNF655, SOX4, ZNF300, MSGN1, ELF4, BCL6, ZBTB20, ZNF575, PAX8, POU2AF1, LIN54, CTCF, TBX3, NR2E3, HIF1A, MZF1, ZNF852, RFX5, ZFP62, MNX1, CREB3L2, HNF1A, TEF, ZIC3, MXD3, ZNF688, FOSL1, ZNF221, DUXA, ZNF561, BCL6B, EBF4, ETV7, EHF, RHOXF2, ZNF740, DRAP1, TERF1, MYT1, ZGPAT, ZKSCAN7, FEV, ZNF625, ATF7, PAX7, ZNF207, FLI1, PRDM13, SRF, BHLHA15, BARHL2, POU3F1, ZNF235, HOXC6, KLF11, HLX, ZNF699, SATB1, ZNF100, ZNF385A, VDR, CENPA, KLF2, SP9, ZNF134, ASCL1, GABPA, BHLHE40, CREB3, ZNF260, TFAP4, HMGA2, RORA, NFIA, POU5F1B, ZNF665, ZBTB47, ZBTB43, SAFB, ZHX3, ZNF7, TFDP2, ZBTB16, NR2F6, NKRF, OTX2, DLX1, ZNF844, ZNF397, HEY1, CXXC1, NR2F1, HIC2, ZFTA, MYBL1, PRDM6, POU3F4, ZFPM1, ZBED3, E2F8, SKIL, ZNF853, DMRTB1, HMX2, ZIM3, IKZF2, GLIS2, SIX5, HIF3A, ZSCAN20, RBSN, HMX1, SGSM2, ZNF692, FOXI3, EN1, ZNF687, RXRA, FOXC1, ZSCAN12, VAX2, ZNF322, ARID3B, TET2, ZBTB22, ZNF311, AHDC1, NFE2L2, ZBTB21, ZBTB7B, CHCHD3, MLX, CIC, TET1, ZNF671, ZNF248, ZNF830, ZNF22, MBD4, NKX2-2, CSRNP3, FOXO4, SKI, ZNF566, NEUROD2, SKOR2, ZNF251, ZKSCAN3, HOXC11, FAM170A, ZNF280A, HAND1, GATAD2A, AHCTF1, THAP12, ZNF615, ZNF474, THAP1, ZNF211, BCL11A, MYSM1, ZNF735, RHOXF2B, ZNF345, ZBTB3, GLYR1, NOBOX, CDX1, PTF1A, PAX2, ZFP14, PRR12, ETS2, TSHZ1, ZNF473, CENPX, ZNF710, ZHX1, GBX1, ISL1, YBX3, ZNF367, ZNF778, GATA3, NCOA2, DR1, GATA6, ZNF880, ZNF773, ZIK1, ZNF280D, EBF3, NEUROG1, PRDM10, PIN1, ZNF708, ANHX, BSX, ZNF703, CUX1, ZNF416, JUNB, ARID3A, FOXD4, KLF3, HLF, PLAG1, FOXN4, ZNF197, NEUROG3, FOXJ3, LHX1, OVOL1, NACC2, ZNF829, ZNF587B, FOXK1, HOXA10, ZNF208, OVOL3, FOXN1, ZNF528, ZNF732, ZNF668, E2F6, ATF4, DNMT1, ZNF567, BHLHA9, ZNF404, ZNF90, ZNF484, ZNF443, KCMF1, ZNF80, ZNF814, SP100, ELK4, ASCL5, PAX4, ZBTB2, MSX1, ZBTB35, ZNF112, ZNF765, HOXC4, ZNF175, ZSCAN21, CRX, EGR1, HOXB4, ZNF860, CENPB, SOHLH1, NFYA, CEBPD, ZNF48, ZBTB8B, SOX15, SPIC, ZNF25, ZNF496, MLXIPL, YBX2, HSFY2, IRX2, HOXB8, FOXB1, SOHLH2, MBD1, GLI4, POU5F1, ZNF789, ZFPM2, ZNF266, HES5, SOX21, LCORL, ZNF793, ZFP92, IRF8, ZNF441, ZNF675, MAFG, ZNF264, L3MBTL1, ZNF165, ZNF576, ZNF440, DBP, ZNF486, OLIG1, ERF, HOXD11, FBXL19, ATOH1, ZNF83, ZBTB26, ZNF121, BAZ2B, FOXP1, ZNF341, ZNF585A, ZNF263, ZFY, ZNF347, HBP1, SOX14, CHAMP1, TP53, TLX2, GATA5, TLX3, ZNF728, CSRNP1, UNCX, CREB5, HOXA11, PCGF2, JAZF1, ZFAT, HELT, BHLHE41, ASCL3, ZNF646, SNAI3, ZNF594, FOSL2, ZSCAN26, HMX3, IRF7, ZNF34, TFAP2E, ZFP69, TIGD5, NFIL3, ZNF711, FOXH1, IRF5, BARHL1, ZBTB48, PLAGL2, ZNF555, ZNF727, ZNF70, REPIN1, GLI3, ZBTB7A, CXXC5, RFX4, ZBTB34, ZNF749, TBX22, TIGD7, GZF1, CDC5L, ZNF319, HES4, DNTTIP1, ISL2, FOXD2, PHF21A, ZNF394, ZNF138, ZNF93, IRX6, ZNF324B, ZNF214, E2F1, FOXD4L4, ATF1, SP6, RARA, THAP9, ZFX, ZNF417, ZNF385B, ZNF296, ZNF608, HSF2, ZSCAN5C, ZNF682, HSF4, RAG1, TCF7L1, GFI1, ZNF101, ZNF215, ZNF791, ZNF75A, ZNF317, ZNF385C, GRHL2, E2F3, ZNF365, ZNF337, PAX5, ZKSCAN8, FOXJ1, ZNF614, HOXA5, ELK3, HES6, ZNF784, MYBL2, ZNF774, POU2F2, ZNF674, TBPL2, ATF5, ZNF480, ZNF234, THRA, SP3, DBX1, MYF6, KLF15, MAFF, NHLH1, ZUP1, MESP1, VAX1, DUX4, ZNF320, ZMAT4, THAP10, ZNF419, THAP7, ZNF75D, ARID3C, ZFP90, ZNF454, ZNF707, ZNF273, NFE2L3, ZNF331, CBX2, ZNF835, ZIC1, ZNF597, ZNF729, PKNOX2, FOXR1, ZNF277, ZBTB4, MBD2, HOXA13, BCL11B, KLF12, ZNF20, SMAD5, NR1I2, ZNF808, HDX, NR4A1, ELF2, ZNF676, PHF1, TWIST2, TBX15, GSX2, KLF13, ZNF700, ZNF23, MNT, ZNF415, ZNF407, MECP2, RFX8, ZNF493, MAZ, RELA, ZNF583, ZNF670, HOXD10, ZXDC, ZNF230, ATF6, ZNF37A, ZNF718, SOX10, ZNF639, ATF2, NCOA1, ATOH7, ZSCAN9, ZNF540, ZNF174, ZNF132, TRAFD1, SPDEF, EN2, ZHX2, DUX1, ZNF396, NRF1, MBNL2, THAP3, ZNF518A, NR1I3, RUNX2, PRRX2, ZFP82, NR4A3, PREB, HOXD3, ZNF592, ZNF716, MTERF2, ZNF500, ZNF133, HMGN3, ZBED2, EBF1, ZNF79, ZNF518B, ZNF497, ZNF554, ZNF85, NR2E1, ALX4, E2F4, ZFP37, ZNF512B, TCF23, TCF24, ZSCAN4, NPAS2, ZNF239, ZNF268, ZNF502, ARX, HOXB9, ZNF74, GTF2I, FERD3L, ZNF223, NKX2-1, FOXN2, MLXIP, ARID5B, PA2G4, HSFX2, TIGD4, ONECUT1, BACH2, SALL4, ZNF280B, ZNF154, VEZF1, HSF5, SALL1, RUNX3, ZNF624, NFIC, ZNF654, PURB, SPEN, ZNF605, GTF2IRD2B, ZNF543, ZNF253, TCF12, ZBTB6, SATB2, ZNF582, MECOM, MYB, NRL, ZNF69, TIGD2, ZNF135, ZBTB38, ZZZ3, POU4F2, SOX1, HOXD4, GLMP, FOXD4L1, BHLHE23, YY1, ZNF628, KLF4, ZNF660, ZNF438, ZNF821, TFE3, TSHZ2, ZNF492, KLF9, HOXD12, E2F7, ZNF148, SIX6, ZNF257, GATA2, ATOH8, ZNF45, SMAD9, SMAD4, GTF2IRD2, MAFA, THAP11, ZNF516, EMX2, IRF3, JUND, FOXI2, ZNF780B, DMRTC2, ZIC2, FOXE1, ZNF763, CREBL2, ZNF217, MBD3, ZNF536, ZNF841, NFATC1, ZSCAN22, ZNF224, ZBTB14, TGIF2, SCAND3, AEBP1, PPARD, HOXC5, WIZ, ZNF431, SOX3, FOXO3, ZBTB44, ZSCAN32, ZNF785, ZNF414, ZBTB25, ZSCAN23, ZNF837, ZNF532, ZNF595, ZNF488, FOXJ2, FOXP2, ESRRA, DMTF1, SKOR1, ZNF354B, KLF17, ASH1L, NR6A1, ZNF195, NFKB2, NR0B1, ZNF236, TBX21, PITX2, ZNF709, PBX1, IRF6, SCX, ZNF430, CENPS, ARNT2, ZBTB33, TBP, ZNF200, ZBTB45, NR1H4, SOX12, CASZ1, ZBTB17, ELK1, SCRT2, DMRTA1, ZNF426, ZBTB11, SP8, ZNF26, SOX13, SOX8, RAX2, CREB3L4, CTCFL, BMAL2, ZNF491, ESR2, NFATC3, HOXC9, ETS1, NFATC2, BARX1, CXXC4, ZNF117, ZNF845, ZNF17, NR4A2, SIX4, E4F1, PRDM16, ZBED5, ZNF619, TFEC, RFX1, NR1H2, ZNF43, CSRNP2, ZNF530, MEF2C, DMRTA2, MSANTD1, POU2F1, POU6F1, ZNF213, PHF20, IRX3, ZNF143, ZNF267, PAX3, PROX2, LYL1, BMAL1, TAL1, HOXC12, ZNF705G, ZFP41, HOXD1, DEAF1, TIGD6, ZNF772, NKX2-8, ZKSCAN4, HOXA3, ZNF285, HOXA6, ZNF471, ZNF577, ZNF790, BARX2, KLF16, ZNF610, RHOXF1, FOS, ZNF324, SRY, ZNF679, MYNN, ZNF618, ZNF571, STAT2, ZNF596, TTF1, KDM2A, RORC, ZNF888, ZSCAN25, ZNF782, MYCL, BPTF, ZNF557
